Paper: PMC12691886
Source: Rummagene, which extracts columns of genes from supplementary tables. Genes are given as human symbols even where the study used another organism, and not in the table's order.

Column: ijms-26-11447.nxml-Table_3-Gene
Genes (5): CLOCK, CRY1, CRY2, PER1, PER2
